Paper: PMC5846809
Gene lists read by software from the paper's tables and supplementary files (Rummagene). Names were converted to human gene symbols, whatever the organism studied; row order is not kept.

Column: gim201783x2.xlsx-Rare_CNVs_Proband_Only-Gene_symbol_CDS
Caption: Click here for additional data file
Genes (81): CELSR1, ICE2, PTPN13, AP1B1, SLC15A5, ZBTB34, DPP6, AASS, ATP11A, CRLF2, VWA2, IBTK, NCAPH, DMD, ITIH2, THBS2, SEMA5A, UTRN, ZNF778, ATP7A, TENT4A, PPP2R3B, SLC9A3, FAM120B, FBXL14, MEOX2, NLRP9, SCYL1, WDR5, ASTN2, SLC23A2, GRIK2, NPHP4, RRAS2, SPNS3, OR52E2, MELK, TTC27, PCDH17, SPECC1, CEP112, CNTNAP2, KCNV2, MOCS1, CNTN6, ANKRD31, POTEA, ARSB, SLCO6A1, EPHA6, SEMA3D, ARID1B, DIDO1, RPL8, LRRC66, CPPED1, FHIT, PHACTR4, PNPLA7, XIRP2, MCC, CEP128, CHL1, DIP2C, NAALADL2, TUBA8, VAV2, TEK, DLGAP1, AKT3, MROH1, ATF7IP, MSX2, CFAP97D1, CCDC73, CCDC18, KCNK9, GABRA3, MYO15A, CHODL, ARL13B

Column: gim201783x4.xlsx-de_novo-gene
Caption: Click here for additional data file
Genes (59): ZNF577, MUC22, NOVA1, RIMS1, GLO1, OR4Q3, OR52M1, HLA-DQA1, ARHGAP24, SRPK3, AP5Z1, ZNF831, NDST1, RAI1, COL4A2, NDUFA5, PCDH15, ELOVL5, PDE11A, TANGO2, CLCN2, PLCE1, ATAD3C, CHAT, ADAMTSL2, B3GALNT2, IBTK, CHST5, ANO10, MSR1, ZFHX4, HLA-DQB1, DPYD, FLG, CARD10, NPC1L1, NRP2, USP45, MAP3K6, UBASH3A, COPZ2, ENTPD1, TNRC6A, HS3ST6, ABCB7, IQSEC3, FAT2, NUP188, ACTL9, ALOX5AP, INPP1, PHLDA1, ATP1B4, EFHC1, SPG11, RHBDF1, PDAP1, IRS2, MYH8

Column: gim201783x3.xlsx-SYBR_Green-genes
Caption: Click here for additional data file
Genes (7): DIP2C, MROH1, PNPLA7, NPHP4, GRIK2, ATP7A, AKT3

Column: gim201783x3.xlsx-TaqMan-genes
Caption: Click here for additional data file
Genes (21): ZNF407, SEMA5A, GABRA3, CNTNAP2, DPP6, MCC, MACROD2, DLGAP1, DIP2C, CHL1, VAV2, DMD, EPHA6, MYO15A, NCAPH, KCNK9, ZNF778, KANK1, NAALADL2, ASTN2, PTPN13

Column: gim201783a.nxml--Genesd
Genes (15): CNTNAP2, DLGAP1, GRIK2, MCPH1, ZNF778, DIP2C, STS, SEMA5A, EPHA6, KCNK9, NAALADL2, MYO15A, PMP22, DPP6, ASTN2
